Paper: PMC11425796
Gene lists read by software from the paper's tables and supplementary files (Rummagene). Names were converted to human gene symbols, whatever the organism studied; row order is not kept.

Column: v1.xml-Table_1-Human_protein
Genes (7): CDC45, DNA2, GINS4, MMS22L, POLE2, SETX, WDHD1
